Paper: PMC12547570
Source: Rummagene, which extracts columns of genes from supplementary tables. Genes are given as human symbols even where the study used another organism, and not in the table's order.

Column: ao5c06384.nxml-2-Unnamed_6
Genes (10): C2, C7, C9, C4A, SUPT20H, C5, PLAC8, C6, C3, C12orf57
